Paper: PMC11239097
Gene lists read by software from the paper's tables and supplementary files (Rummagene). Names were converted to human gene symbols, whatever the organism studied; row order is not kept.

Column: aids-38-1523-s001.docx-1-Gene
Genes (39): XRN2 TERF1 DAXX NABP1 POT1 UPF3B FANCD2 DNMT3B GAR1 RECQL4 CHEK2 TERF2IP TCP1 DCAF4 RTEL1 WRAP53 TINF2 CDK6 NABP2 NHP2 CTC1 TEP1 CDK4 PINX1 STN1 TPP1 RB1 ATRX UPF1 TNKS ZNF208 HNRNPA1 TP53 UPF3A ATP23 UPF2 TERF2 DKC1 XRN1

Column: aids-38-1523-s001.docx-2-Gene
Genes (23): CXCL5 ICAM1 PDK4 CD19 CDK2 TCL1A TCF4 OAS3 B4GALT1 FCRL2 IFIT2 FANCD2 C2 PRKCA CASP9 FOXO1 MX1 IDO1 MS4A1 SOCS3 IL13RA1 NFE2L2 TLR10
